Paper: PMC13255850
Gene lists read by software from the paper's tables and supplementary files (Rummagene). Names were converted to human gene symbols, whatever the organism studied; row order is not kept.

Column: v1.xml-Table_1-HuR-Target_Gene
Genes (9): CMTM6 IDH1 IL6 MYC SNAI1 TGFB1 VEGFA YAP1 ZEB1
